Paper: PMC8000778
Gene lists read by software from the paper's tables and supplementary files (Rummagene). Names were converted to human gene symbols, whatever the organism studied; row order is not kept.

Column: plants-10-00496.nxml--Unnamed_0
Caption: not a significant correlation between APX activity and H2O2 production (0.08, p ≤ 0.48) (**Table 3**)  Correlation between antioxidant enzymes, H2O2 and grain yieldSODPODPPOCATAPXH2O2GY
Genes (5): APEX1, CAT, FUT1, PPOX, SOD1
